Gene lists read by software from the paper's tables and supplementary files (Rummagene). Names were converted to human gene symbols, whatever the organism studied; row order is not kept.

Genes (38): GNL3, FASTKD2, UTS2B, DHRS7C, ISOC1, ZNF705A, PEX14, STAB2, PCDHB5, HJURP, DEFB104B, ACTR1A, PTPDC1, C8orf48, YTHDC2, LPAR5, FGD6, ARK2C, ROBO2, ICMT, OR6T1, LEO1, MTNAP1, SNX24, RNASEK, CACNG4, MIDEAS, SBSN, FAM86B2, JSRP1, SKP2, ZBED11, DCST2, FNDC7, SMN1, SPATA19, MOAP1, GPATCH3
Column: NIHMS629713-supplement-Supllementary_information_2.xlsx-S_Table_6-Copy_Number-Unnamed_211
Caption: matched normal material from 230 previously untreated lung adenocarcinoma patients who provided informed consent (**Supplementary Table 1**)

Genes (35): SAP30BP, SPAG11A, PCDHB1, ZNF829, SLC35G6, SMN2, SASS6, PADI4, SLC16A13, HEPACAM, AICDA, LIX1L, NKX6-3, SLC30A5, DEFB106B, ZBED11, OR4D5, SAR1B, HTR3E, FOXP1, CLEC4C, VEZT, MOB3A, WSB2, C2CD4D, SLC1A3, RPL15, CCDC40, PLA2G2F, STRADB, PGD, C18orf32, LIN52, NIPA1, PASK
Column: NIHMS629713-supplement-Supllementary_information_2.xlsx-S_Table_6-Copy_Number-Unnamed_212
Caption: matched normal material from 230 previously untreated lung adenocarcinoma patients who provided informed consent (**Supplementary Table 1**)

Genes (38): MISO1, MZB1, ZNF568, TMEM50A, KCNU1, HES6, DEFA1B, SPATA31A3, CENPH, TBCEL, CEP85, OR13C5, PGM1, DUOXA2, DEFB105B, SNCB, SMNDC1, OAF, PPIAL4A, ZNF384, SNX11, DMGDH, SYCE1L, IRF2BPL, PLA2G4E, ATG4B, ZAR1, EPN3, KLHL3, TSACC, MFSD12, NEK9, NDUFA12, RIMKLB, SPEM2, SLC6A3, RPL24, RBMS3
Column: NIHMS629713-supplement-Supllementary_information_2.xlsx-S_Table_6-Copy_Number-Unnamed_213
Caption: matched normal material from 230 previously untreated lung adenocarcinoma patients who provided informed consent (**Supplementary Table 1**)

Genes (36): ZAR1, SPCS1, UBL4B, TRIM69, DIABLO, SPATA31A5, OR13C8, TMED7, PAIP2, RPSA2, GIPC3, SPNS3, ASPNAT, GPBP1, ANKK1, SLC6A7, PALS1, NPM3, IDO2, ZCCHC8, PIK3CD, KLHL42, SNX2, SMCO3, KPNA6, RPL29, WIPI1, TLCD5, ASIC4, SATB2, TBX21, S100A16, C3orf70, C8orf58, EXOC3L4, NMNAT1
Column: NIHMS629713-supplement-Supllementary_information_2.xlsx-S_Table_6-Copy_Number-Unnamed_214
Caption: matched normal material from 230 previously untreated lung adenocarcinoma patients who provided informed consent (**Supplementary Table 1**)

Genes (34): FAM90A19, SETD2, ISOC1, SPATA19, C18orf63, SLC9A3, WDR20, NDUFA11, OBSL1, SPARC, NT5C, TNFAIP8L2-SCNM1, CDKL3, CREB3L4, FAM234B, MICU1, PINK1, RNF214, SMG8, INF2, TPRG1, STX12, RPL32, RGS9BP, ASPNAT, PIANP, OR13C3, DEFB135, ANKS1B, DOCK10, SCYL2, TMEM256, GRAMD2B, OR1D4
Column: NIHMS629713-supplement-Supllementary_information_2.xlsx-S_Table_6-Copy_Number-Unnamed_215
Caption: matched normal material from 230 previously untreated lung adenocarcinoma patients who provided informed consent (**Supplementary Table 1**)

Genes (35): GLRX3, BCL6B, SF3B1, CDR2L, ZNF705D, RPL35A, ALG14, IFT43, MISP, BCL11B, DCP1B, PARP8, KRTDAP, TRIM59, MREG, TERB2, PCDH12, CIART, DEFB136, HEPACAM, MSANTD1, CHPT1, TMEM100, SAR1B, CNTNAP3B, CLIC4, PRAMEF1, POLR3B, SINHCAF, R3HCC1, PLA2G2A, SLC12A2, PRSS50, SPINK1, OR13C4
Column: NIHMS629713-supplement-Supllementary_information_2.xlsx-S_Table_6-Copy_Number-Unnamed_216
Caption: matched normal material from 230 previously untreated lung adenocarcinoma patients who provided informed consent (**Supplementary Table 1**)

Genes (32): RBM15B, AHNAK2, CHFR, ZNF790, PLK5, RPP30, MRPS7, RSAD1, OAF, NBPF11, BCL9L, MRPS35, PLA2G5, RPN1, OTUB2, PRAMEF2, OR13F1, GOLGA8B, DEFB134, DNPEP, MSANTD1, SPOCK1, ANKRD55, SYF2, CCDC39, IPO11, TMCC3, SLC34A1, HJV, WDR12, GCNT4, PRSS55
Column: NIHMS629713-supplement-Supllementary_information_2.xlsx-S_Table_6-Copy_Number-Unnamed_217
Caption: matched normal material from 230 previously untreated lung adenocarcinoma patients who provided informed consent (**Supplementary Table 1**)

Genes (35): ANKRD35, ANKK1, TAS2R43, PLOD1, TRPM6, PECR, C16orf95, PHACTR4, LRRC59, FGD6, NUDT19, TRMT61A, RYK, ZFYVE21, CLEC7A, VMO1, UTP18, TMEFF2, EIF2AK4, MZB1, POLN, C2CD4C, CHD5, NUDT17, MCTP1, PKD2L2, GMPPB, FAM13B, SLC22A4, SRP19, DPYSL4, C2CD4A, C8orf74, PITPNM2, FOXR1
Column: NIHMS629713-supplement-Supllementary_information_2.xlsx-S_Table_6-Copy_Number-Unnamed_218
Caption: matched normal material from 230 previously untreated lung adenocarcinoma patients who provided informed consent (**Supplementary Table 1**)

Genes (33): MBOAT4, PRB2, SZRD1, TAS2R31, EP400, PAIP2, FAM81A, RNF38, ZNF793, HTRA4, LELP1, AUNIP, PTCD2, ARHGEF3, TDRD9, DRC12, DNAH7, STK10, SATB1, ZNF358, TACC2, SPAG17, WNK1, UQCRQ, WSB2, SH3BP4, BHLHA9, RNFT1, SLC22A5, RNF214, FAM53C, POLN, EXOSC10
Column: NIHMS629713-supplement-Supllementary_information_2.xlsx-S_Table_6-Copy_Number-Unnamed_219
Caption: matched normal material from 230 previously untreated lung adenocarcinoma patients who provided informed consent (**Supplementary Table 1**)

Genes (33): CDKL3, AFF4, VILL, DHX37, TAS2R46, TICAM1, REEP2, GLIPR2, NDUFA12, TAF7, ANKRD9, KCNE4, ATXN7, DEFB109B, HIPK1, SORBS1, DCST1, TLCD2, GCOM1, NPLOC4, OR8D1, ELOVL7, SLIT3, ZNF705G, POU3F1, CAPRIN2, ADAM32, EFHD2, JPT1, ACP7, WDR25, KCTD8, LDLRAP1
Column: NIHMS629713-supplement-Supllementary_information_2.xlsx-S_Table_6-Copy_Number-Unnamed_220
Caption: matched normal material from 230 previously untreated lung adenocarcinoma patients who provided informed consent (**Supplementary Table 1**)

Genes (34): LRRIQ4, TAF9, DIABLO, PRR11, PPP1R8, NXNL2, MFF, NGEF, BNIPL, OR8D2, PRR16, TRAPPC13, AK7, SCN5A, ABHD5, NOC2L, BHLHE41, SYNE3, TUBD1, CKMT1A, KCTD8, SMN1, ERLIN1, LOC728392, SPRED3, SMIM20, SLC13A5, FBRSL1, PCDH12, CPLANE2, DIMT1, LGI3, BCL9L, TAS2R30
Column: NIHMS629713-supplement-Supllementary_information_2.xlsx-S_Table_6-Copy_Number-Unnamed_221
Caption: matched normal material from 230 previously untreated lung adenocarcinoma patients who provided informed consent (**Supplementary Table 1**)

Genes (36): ST6GALNAC1, MUL1, FOXR1, SMN2, DDX55, TARS1, ACKR3, ANKS1B, NUDT12, SAMD7, DEFB105A, OR8B4, IFI27L1, TAS2R19, TMEM102, ZSCAN30, SMIM20, PPT1, BEND4, BCL2L14, GCNT4, SERINC4, LBX1, COMMD10, SCN10A, FBXO2, SLC27A6, DYNC1LI1, ZC2HC1C, AKNAD1, DCXR, RASEF, C17orf107, ZNRF4, SPRR4, FAM90A14
Column: NIHMS629713-supplement-Supllementary_information_2.xlsx-S_Table_6-Copy_Number-Unnamed_222
Caption: matched normal material from 230 previously untreated lung adenocarcinoma patients who provided informed consent (**Supplementary Table 1**)

Genes (33): DRC12, LIN28A, FBXO6, FAM86B2, RIOX1, GRXCR1, FAM13B, ATG10, SNCB, TBCA, C3orf18, C19orf25, CHPT1, GPR149, RNPEPL1, NRG3, C15orf62, BEND4, ADIPOR2, TRARG1, NTN4, PPIAL4A, SEC13, TACO1, MAGI3, SNX24, MOB4, TAS2R20, PRKAA2, DEFB106A, CLBA1, TEX2, POLK
Column: NIHMS629713-supplement-Supllementary_information_2.xlsx-S_Table_6-Copy_Number-Unnamed_223
Caption: matched normal material from 230 previously untreated lung adenocarcinoma patients who provided informed consent (**Supplementary Table 1**)

Genes (30): AGMAT, RPAP3, TRPV4, DEFB107A, TMCO5A, GPRC5C, FAM53C, GRXCR1, SS18L2, PLD4, SPATA9, SLC39A10, OR8D1, TRMT10B, OGA, TAFA3, PNKD, PLA2G2D, TAS2R50, CLMN, SNX2, PCDHB1, ATP8B3, LARS1, SEMA3F, PRKAB2, ABI3, TMCC3, TCF7, SPAG11A
Column: NIHMS629713-supplement-Supllementary_information_2.xlsx-S_Table_6-Copy_Number-Unnamed_224
Caption: matched normal material from 230 previously untreated lung adenocarcinoma patients who provided informed consent (**Supplementary Table 1**)

Genes (32): OR8D2, RERGL, TMEM95, DIRAS1, SETMAR, PHGR1, PITPNM2, CATSPERB, REEP2, DEFA1B, CYP20A1, SPARC, ZSCAN29, SHISA5, DMGDH, ZNF354A, PRKACB, SNED1, TSSK1B, SLC15A5, ADSS1, NBPF15, USP17L2, COPZ2, FAM110D, RTP2, TUBGCP2, AGO1, LCE4A, LHX5, CXXC5, TEX14
Column: NIHMS629713-supplement-Supllementary_information_2.xlsx-S_Table_6-Copy_Number-Unnamed_225
Caption: matched normal material from 230 previously untreated lung adenocarcinoma patients who provided informed consent (**Supplementary Table 1**)

Genes (32): FAM120AOS, ZC3H14, NBPF11, HECW2, MRPL27, ARB2A, GORASP2, NOXRED1, RAPGEF6, USP17L2, CD163L1, CENATAC, SMTNL2, DEFB130A, SUDS3, TTBK2, EEIG2, PRR16, TCOF1, DHDDS, EP400, OR8B4, ZNF555, TRA2B, PRDX3, PKN2, OR4F3, ZDHHC3, SPINK1, OSTN, WDR45B, TMED7
Column: NIHMS629713-supplement-Supllementary_information_2.xlsx-S_Table_6-Copy_Number-Unnamed_226
Caption: matched normal material from 230 previously untreated lung adenocarcinoma patients who provided informed consent (**Supplementary Table 1**)

Genes (30): FAM90A19, JDP2, COMMD10, PRR22, DHX37, CDAN1, ADGRV1, NICOL1, RIN3, ADIRF, SYPL2, SPATS2L, NR2F1, SPOCK1, TMEM225, CA10, NEIL2, ERAP1, ISOC1, AMZ2, PRKCZ, KLRF2, NUDT17, SHOX2, ACTR6, SDHAF1, ATP13A5, GPR157, ZMYND10, PLBD1
Column: NIHMS629713-supplement-Supllementary_information_2.xlsx-S_Table_6-Copy_Number-Unnamed_227
Caption: matched normal material from 230 previously untreated lung adenocarcinoma patients who provided informed consent (**Supplementary Table 1**)

Genes (32): ANKRD24, C12orf43, SPSB1, UTP15, B4GALNT3, RFLNB, ISCA2, STRC, CCDC47, FBRSL1, TEX264, SAR1B, DTHD1, DGLUCY, POLK, PYROXD1, ZNF705D, KDM3B, SI, NICOL1, WDFY1, DEFB4B, VAX1, OR8D4, PSMA5, KRTCAP2, TGFBI, ANAPC11, SRD5A1, GIGYF2, TRAPPC3, CYB561D1
Column: NIHMS629713-supplement-Supllementary_information_2.xlsx-S_Table_6-Copy_Number-Unnamed_228
Caption: matched normal material from 230 previously untreated lung adenocarcinoma patients who provided informed consent (**Supplementary Table 1**)

Genes (30): DDX55, SRP19, LARS1, NANOG, SPEM1, NYAP2, PHAX, HSPB7, IPO11, PSMB2, ANKRD34A, DEPP1, VPS33A, CLEC9A, BBOF1, CRTC2, ZNF436, ZCCHC9, ACOT4, SIRT7, DNAAF4, IFT54, SIAH2, WDR53, DTHD1, POU2AF2, MCEMP1, TMA7, THBS4, CBX8
Column: NIHMS629713-supplement-Supllementary_information_2.xlsx-S_Table_6-Copy_Number-Unnamed_229
Caption: matched normal material from 230 previously untreated lung adenocarcinoma patients who provided informed consent (**Supplementary Table 1**)

Genes (28): ZNF589, CBARP, ATE1, TTC8, LCE5A, PTAFR, H2AC21, ALS2, LGALS7B, CXXC5, NTN4, TSTD2, ADAMTS20, RSRC2, CENATAC, SLF1, TTC1, ST6GAL1, STK10, ABCA12, MIF4GD, TAS1R2, TMEM121, ARHGEF16, MZB1, MRPS23, RBM27, GLTPD2
Column: NIHMS629713-supplement-Supllementary_information_2.xlsx-S_Table_6-Copy_Number-Unnamed_230
Caption: matched normal material from 230 previously untreated lung adenocarcinoma patients who provided informed consent (**Supplementary Table 1**)

Genes (30): NRROS, SPX, PTGER3, TC2N, ACTL8, OTUD7A, ZNF782, PPM1J, INTS2, HIBCH, RIIAD1, ZBED3, TMEM225, TAF7, KLRC4-KLRK1, POLR3A, ZDBF2, SKIL, PAIP2, SGPP1, XKR6, AHDC1, UBE2B, PLET1, AACS, INCA1, PTRH2, HEMK1, TRPV4, RAPGEF6
Column: NIHMS629713-supplement-Supllementary_information_2.xlsx-S_Table_6-Copy_Number-Unnamed_231
Caption: matched normal material from 230 previously untreated lung adenocarcinoma patients who provided informed consent (**Supplementary Table 1**)

Genes (30): SGTB, IP6K2, ZNF705G, KANK3, SH3BGRL3, CLEC4D, BSX, LUC7L3, AMN, LEKR1, ERAP1, LHX5, PTGFR, SPRED1, SLC2A2, USP37, TAF9, UBE2D2, NUP37, CDKL3, TEKT2, H3C15, OR8D4, THEM5, CASKIN2, DUSP16, SCIMP, ZWINT, GFM2, SLC24A4
Column: NIHMS629713-supplement-Supllementary_information_2.xlsx-S_Table_6-Copy_Number-Unnamed_232
Caption: matched normal material from 230 previously untreated lung adenocarcinoma patients who provided informed consent (**Supplementary Table 1**)

Genes (30): ZNF726, POU2AF2, PGBD4, MEGF10, CNPPD1, SUDS3, GCNT4, TINCR, WNT5B, TMEM212, OR6X1, PTGFRN, SMPDL3B, CTDSP1, VDAC1, SESN2, C17orf100, SLC6A1, DDX54, KDM3B, TARS1, LDB3, MICU3, SFMBT1, SDK2, SLC25A29, NBPF15, DEFB131A, SLIRP, RPTOR
Column: NIHMS629713-supplement-Supllementary_information_2.xlsx-S_Table_6-Copy_Number-Unnamed_233
Caption: matched normal material from 230 previously untreated lung adenocarcinoma patients who provided informed consent (**Supplementary Table 1**)

Genes (28): FAM20A, NOC4L, SPDYE4, OR6M1, DEFB131A, SPZ1, TBCA, DNAL1, TMEM222, PRUNE2, SLC6A6, C3orf80, SEC23IP, PHAX, ACTR6, FAM13B, CLRN2, SLC38A1, PTPRF, NCKIPSD, WNT8A, ANKRD34A, DEGS2, BAHCC1, MPP4, MAPDA, CATSPERD, STK36
Column: NIHMS629713-supplement-Supllementary_information_2.xlsx-S_Table_6-Copy_Number-Unnamed_234
Caption: matched normal material from 230 previously untreated lung adenocarcinoma patients who provided informed consent (**Supplementary Table 1**)

Genes (29): STK39, GNPTAB, USP48, OR10G4, NIF3L1, ABCD3, SCARA5, CCDC18, ECD, TMEM252, MBTD1, CLRN2, APOLD1, USP36, PHF7, PLET1, C12orf43, TCF7, XRCC4, EXD1, TSLP, SLC6A11, ACSM4, RBM27, ACTL9, ZCCHC10, RPS6KL1, TMEM220, FAM53C
Column: NIHMS629713-supplement-Supllementary_information_2.xlsx-S_Table_6-Copy_Number-Unnamed_235
Caption: matched normal material from 230 previously untreated lung adenocarcinoma patients who provided informed consent (**Supplementary Table 1**)

Genes (27): MACIR, H2AC21, MYBPHL, GIN1, TAS2R42, ZBTB35, ZNF354A, OR2Z1, ZNF732, RNF213, TLR9, GOLGA6L6, RAB11FIP2, REEP2, BSX, ZNF169, OR10G7, RAB3B, VPS33A, B3GNT4, SLC15A2, SYT16, FSIP1, BCAS3, SSU72, GSG1, NBPF3
Column: NIHMS629713-supplement-Supllementary_information_2.xlsx-S_Table_6-Copy_Number-Unnamed_236
Caption: matched normal material from 230 previously untreated lung adenocarcinoma patients who provided informed consent (**Supplementary Table 1**)

Genes (29): TNRC6C, SMIM24, IFI27L2, DPPA3, GNL2, SLCO2A1, PUS7L, TCOF1, LZTFL1, GAL3ST2, PRXL2C, OR6X1, CPEB3, ZNF732, ST8SIA4, SGTB, METTL5, SLC38A12, H3C15, SLC25A35, PRR16, TCTN1, RSRC2, OR8B3, WDR55, ZDHHC18, RHOV, LYRM7, RABGGTB
Column: NIHMS629713-supplement-Supllementary_information_2.xlsx-S_Table_6-Copy_Number-Unnamed_237
Caption: matched normal material from 230 previously untreated lung adenocarcinoma patients who provided informed consent (**Supplementary Table 1**)

Genes (27): HLTF, P4HTM, PCTP, ANKHD1, SLC25A33, LIAT1, NANOGNB, SLC25A46, TMBIM1, RNF43, UBIAD1, COMMD10, SLC25A41, AACS, CDCA3, GSC, SETD3, OLA1, INPP5F, ACSS3, ZNF367, TERT, RAP1A, OR6M1, REEP5, OR8A1, FAM227B
Column: NIHMS629713-supplement-Supllementary_information_2.xlsx-S_Table_6-Copy_Number-Unnamed_238
Caption: matched normal material from 230 previously untreated lung adenocarcinoma patients who provided informed consent (**Supplementary Table 1**)

Genes (28): POLK, RAP1GAP, DDI2, OR10G4, MKS1, POTEA, OGFOD2, MBD3L5, ZNF365, MED11, ICOS, DIPK1A, PADI1, CCDC107, RHNO1, AGGF1, SCPEP1, XTBD1, SMARCC1, NR2F1, OSGEPL1, SERPINA12, UBR1, C11orf87, COA8, NUP37, SLC6A20, SERF1A
Column: NIHMS629713-supplement-Supllementary_information_2.xlsx-S_Table_6-Copy_Number-Unnamed_239
Caption: matched normal material from 230 previously untreated lung adenocarcinoma patients who provided informed consent (**Supplementary Table 1**)

Genes (30): CLEC2A, LZIC, WDR41, ANKRD40CL, ANKS6, PLA2G2E, NME5, VPS37B, GMPPA, RAB17, CXXC5, IL17RD, SOX2, DEFB4B, SLC25A19, RBBP4, PRIMA1, OR10G7, TGFBI, HHIPL1, PATL2, DKK1, DDX54, ZCCHC10, NRIP2, SLC6A17, CIMAP1D, TNFSF12-TNFSF13, S100A7A, NDUFAF2
Column: NIHMS629713-supplement-Supllementary_information_2.xlsx-S_Table_6-Copy_Number-Unnamed_240
Caption: matched normal material from 230 previously untreated lung adenocarcinoma patients who provided informed consent (**Supplementary Table 1**)

Genes (29): LINGO4, RNASEK, NOC4L, USP17L5, MTNAP1, SLC40A1, RAPGEF6, RBP5, RNF25, GON7, SUSD3, TMCO6, USP17L2, GIN1, THBS4, HOATZ, CLEC12B, DUX4, KGD4, OR8B3, SPRING1, ENC1, ELP6, WRAP73, UBE2O, TRIM63, LPCAT4, SSR3, RHCE
Column: NIHMS629713-supplement-Supllementary_information_2.xlsx-S_Table_6-Copy_Number-Unnamed_241
Caption: matched normal material from 230 previously untreated lung adenocarcinoma patients who provided informed consent (**Supplementary Table 1**)

Genes (28): NT5C2, PATE2, PTGR2, SNRK, SST, TRIO, COPS7B, ADAMTSL5, ERAP1, RXFP4, SLC45A1, RHD, STON2, SMARCAL1, GNPTAB, SLC35G6, XKR5, AP3B1, TMTC1, PLA2G4F, CCDC40, WDR55, OR8A1, ZNG1E, TCTN2, TRIM36, HEATR6, USP17L5
Column: NIHMS629713-supplement-Supllementary_information_2.xlsx-S_Table_6-Copy_Number-Unnamed_242
Caption: matched normal material from 230 previously untreated lung adenocarcinoma patients who provided informed consent (**Supplementary Table 1**)

Genes (27): RNF222, TTC1, LRRC57, C11orf87, FAM161B, PDCD11, ANO7, STAC, LCE1A, PRDM6, PDLIM4, PATE4, B3GNT4, RIOK2, QRICH1, NABP1, ANKHD1, DUS1L, SYTL1, CLEC4G, ANKRD18A, EPN3, HP1BP3, KDM3B, RLF, NAA25, CIPC
Column: NIHMS629713-supplement-Supllementary_information_2.xlsx-S_Table_6-Copy_Number-Unnamed_243
Caption: matched normal material from 230 previously untreated lung adenocarcinoma patients who provided informed consent (**Supplementary Table 1**)

Genes (27): PLPP1, SORCS3, AGGF1, BDP1, TCTN1, PIRT, CELA2B, WIPI1, TMEM117, FTMT, NEK4, LRRC74A, TMPRSS9, SLC8B1, PHAX, PXK, PAPLN, TXNDC8, IQSEC3, UBE2B, LYSMD2, LCE1B, RAPH1, IGSF21, FRRS1, PDE11A, FN3K
Column: NIHMS629713-supplement-Supllementary_information_2.xlsx-S_Table_6-Copy_Number-Unnamed_244
Caption: matched normal material from 230 previously untreated lung adenocarcinoma patients who provided informed consent (**Supplementary Table 1**)

Genes (30): HOATZ, NUGGC, ERBIN, UBE2D2, ZNF593, NBPF9, GMNC, PELO, PNPO, NUTM1, CDK15, LCE1C, ZNF705A, XYLT2, SYN2, NDUFS7, STC2, CMTM6, ACSS3, MAMDC2, RPA2, PRLH, CEP290, ZSWIM8, WDR41, FNIP1, SNX19, ISM2, FAM181A, CCDC77
Column: NIHMS629713-supplement-Supllementary_information_2.xlsx-S_Table_6-Copy_Number-Unnamed_245
Caption: matched normal material from 230 previously untreated lung adenocarcinoma patients who provided informed consent (**Supplementary Table 1**)

Genes (28): ACRBP, TMCO6, PCDHGC5, CEP128, LCE1D, FRMD3, WDR72, RPE65, VDAC1, SNX18, SMG8, THAP4, OGFOD2, KIAA2013, PDE8B, PATE2, RELL1, TCTA, BLID, BTBD6, DNAI2, WAPL, PEAK3, DHX29, SLC25A38, MECR, RNF34, TMEM237
Column: NIHMS629713-supplement-Supllementary_information_2.xlsx-S_Table_6-Copy_Number-Unnamed_246
Caption: matched normal material from 230 previously untreated lung adenocarcinoma patients who provided informed consent (**Supplementary Table 1**)

Genes (27): EIF4EBP3, TRIM36, S1PR3, VPS37B, PSAPL1, WNT8A, STPG1, CCDC92, IQCJ, SMURF2, LCE1E, CRIPTO, OR1D4, HSD11B1L, RPL5, TMEM100, TTC7B, RELL1, UTP11, PATE4, ANKMY1, NBEAL1, PPRC1, PCDHGC4, ULK4, EFCAB11, SPSB2
Column: NIHMS629713-supplement-Supllementary_information_2.xlsx-S_Table_6-Copy_Number-Unnamed_247
Caption: matched normal material from 230 previously untreated lung adenocarcinoma patients who provided informed consent (**Supplementary Table 1**)

Genes (27): CRACR2A, BCL2L15, MTERF2, DDX4, RSAD1, SPATA31E1, SDF4, ABRAXAS2, SAXO5, SYNE3, HEPN1, OXSM, GULP1, UBXN11, CHURC1, RIOK2, XRCC4, SMCO3, BBS10, RPL11, SLC24A5, DEFB103A, PCDHGB7, LCE1F, ENGASE, PCDHGB4, PSAPL1
Column: NIHMS629713-supplement-Supllementary_information_2.xlsx-S_Table_6-Copy_Number-Unnamed_248
Caption: matched normal material from 230 previously untreated lung adenocarcinoma patients who provided informed consent (**Supplementary Table 1**)

Genes (26): CDC23, PRTG, CFAP107, LCE2A, BDP1, LRRC59, FCHO2, SPATA20, SPRING1, SNX19, MRPL44, H2BC18, ZBTB35, CLDN25, MIDEAS, RRP12, FEZF2, PCDHGB6, MRTO4, PUS1, ALG10, TF, SGTB, RPL22, SCLY, SAMD15
Column: NIHMS629713-supplement-Supllementary_information_2.xlsx-S_Table_6-Copy_Number-Unnamed_249
Caption: matched normal material from 230 previously untreated lung adenocarcinoma patients who provided informed consent (**Supplementary Table 1**)

Genes (22): EML5, PCDHGB5, MRPL38, LCE2C, EBLN2, TBC1D12, ARL15, YTHDF2, LIN52, ACAD10, ST8SIA4, FBXO44, TRAK2, BLID, NOP58, RERG, TCTN2, RPS6KA1, ADAM19, RAB3C, TFDP2, ERBIN
Column: NIHMS629713-supplement-Supllementary_information_2.xlsx-S_Table_6-Copy_Number-Unnamed_250
Caption: matched normal material from 230 previously untreated lung adenocarcinoma patients who provided informed consent (**Supplementary Table 1**)

Genes (24): REEP5, BHLHA9, NAA25, GLT8D2, BOLL, ATP5IF1, ZCRB1, FKBP7, LCE2D, LYSMD3, PCDHGC5, RPS8, ASPSCR1, FGF18, ANO10, H4C15, NPLOC4, ONECUT3, TFRC, PCDHGB3, ZCCHC17, DNAJC9, NEK9, FAM90A7
Column: NIHMS629713-supplement-Supllementary_information_2.xlsx-S_Table_6-Copy_Number-Unnamed_251
Caption: matched normal material from 230 previously untreated lung adenocarcinoma patients who provided informed consent (**Supplementary Table 1**)

Genes (26): MEX3D, PADI3, NUDT14, FAM90A8, OR4N4, LEAP2, TRPM8, SLC8B1, CARD14, DALRD3, PCDHGC4, KCTD10, DNMBP, PCDHGB2, DDI2, ASB1, PLCZ1, LCE3A, OR13C9, PRR11, HEPN1, HDAC3, EXOC3L4, TGM4, SERF1A, TLCD2
Column: NIHMS629713-supplement-Supllementary_information_2.xlsx-S_Table_6-Copy_Number-Unnamed_252
Caption: matched normal material from 230 previously untreated lung adenocarcinoma patients who provided informed consent (**Supplementary Table 1**)

Genes (25): NME5, ERRFI1, USP44, SORT1, WDR20, ATG9A, FAM90A18, CCDC197, ZCCHC10, PCED1B, PCDHGB7, MFSD11, OR13D1, PCDHGB1, LOC728392, SETD9, ST6GALNAC1, SHQ1, CAB39, FHAD1, TGFBR2, CEP290, SQSTM1, LCE3B, CSTF2T
Column: NIHMS629713-supplement-Supllementary_information_2.xlsx-S_Table_6-Copy_Number-Unnamed_253
Caption: matched normal material from 230 previously untreated lung adenocarcinoma patients who provided informed consent (**Supplementary Table 1**)

Genes (26): SERPINA11, PCDHGB6, SLC41A2, TEX2, IL31RA, PBRM1, TSLIG3B, RAB42, PCDHGA11, MAP3K20, IFT43, GIN1, PRSS57, P4HA2, LCE3C, THPO, CYBC1, FRAT2, ENC1, PATE3, WNT4, PRB2, CLDN25, RNF34, FAM90A9, MLPH
Column: NIHMS629713-supplement-Supllementary_information_2.xlsx-S_Table_6-Copy_Number-Unnamed_254
Caption: matched normal material from 230 previously untreated lung adenocarcinoma patients who provided informed consent (**Supplementary Table 1**)

Genes (27): AP3B1, RETREG2, THRB, FAM90A10, LRTM2, WDR89, ARMC7, CACNA2D4, GPRC5C, LRRIQ1, CCDC92, VMAC, PROX2, TENT5B, PLA2G4D, C17orf107, LCE3E, PCDHGA10, PCDHGB5, SCNN1D, EMB, ZNF654, PRKAG3, HSPB3, SIRT1, WDR55, FBXO42
Column: NIHMS629713-supplement-Supllementary_information_2.xlsx-S_Table_6-Copy_Number-Unnamed_255
Caption: matched normal material from 230 previously untreated lung adenocarcinoma patients who provided informed consent (**Supplementary Table 1**)

Genes (24): SLCO6A1, CHMP6, TIMP4, PDLIM4, MTERF2, SCP2, ZDHHC22, CAPZA3, PPIL3, ATP6V0E1, PCDHGA9, RNF186, METTL25, CHDH, KAT6B, PPIAL4G, GLB1L, RBP7, FOXD4L3, ANKHD1, TEX14, AHNAK2, CTXN1, PCDHGB3
Column: NIHMS629713-supplement-Supllementary_information_2.xlsx-S_Table_6-Copy_Number-Unnamed_256
Caption: matched normal material from 230 previously untreated lung adenocarcinoma patients who provided informed consent (**Supplementary Table 1**)

Genes (22): GOLGA6L1, TKT, TSPAN15, MXRA8, IL17RB, PPIAL4D, PUS1, ATG12, TMED8, DNAJC10, TCHP, PLPP1, PCDHGA7, TRMT61A, PCDHGB2, CLEC6A, AGGF1, SDHB, WDR45B, PRRC1, KDF1, RHBDF2
Column: NIHMS629713-supplement-Supllementary_information_2.xlsx-S_Table_6-Copy_Number-Unnamed_257
Caption: matched normal material from 230 previously untreated lung adenocarcinoma patients who provided informed consent (**Supplementary Table 1**)

Genes (23): DHX40, STC2, HES2, PLIN5, COQ5, SFPQ, PCDHGA6, GOLGA8G, C12orf57, DEFB107B, TDRD9, CA10, NGLY1, ASNSD1, LRRC38, SEC62, SPAG16, IFIT5, PCDHGB1, ACAD10, JMY, OSMR, WDR41
Column: NIHMS629713-supplement-Supllementary_information_2.xlsx-S_Table_6-Copy_Number-Unnamed_258
Caption: matched normal material from 230 previously untreated lung adenocarcinoma patients who provided informed consent (**Supplementary Table 1**)

Genes (22): TM4SF4, HVCN1, UGT1A10, BAMBI, SLC2A13, CHPF, ZNF474, AADACL3, ANKRD9, PATE3, CCDC47, GLT8D2, CACNA2D3, PDE8B, DEFB104B, FN3KRP, TMCO6, PCDHGA11, GPN2, PCDHGA5, SRSF4, PTTG1
Column: NIHMS629713-supplement-Supllementary_information_2.xlsx-S_Table_6-Copy_Number-Unnamed_259
Caption: matched normal material from 230 previously untreated lung adenocarcinoma patients who provided informed consent (**Supplementary Table 1**)

Genes (24): TRIM36, OGFOD3, IGFBPL1, CBX8, BORCS5, UGT1A8, DPCD, IFFO2, DCP1A, AK7, POU5F2, PDLIM7, SRGAP2B, DRC11, PCDHGA4, LYSMD1, FBLIM1, TMF1, DEFB106B, SRRM4, PCDHGA10, KCTD10, ST3GAL3, EIF4EBP3
Column: NIHMS629713-supplement-Supllementary_information_2.xlsx-S_Table_6-Copy_Number-Unnamed_260
Caption: matched normal material from 230 previously untreated lung adenocarcinoma patients who provided informed consent (**Supplementary Table 1**)

Genes (25): MIF4GD, CARF, DEFB105B, PCDHGA3, FXYD6-FXYD2, MED18, IFI27L1, PCDHGB4, STIL, USP44, CLEC3B, NREP, MYOM3, GLT8D1, ZNF750, TMEM171, CAVIN4, LRRK2, SEC31B, UGT1A7, IQCJ-SCHIP1, RIOK2, CCDC62, HRNR, PCDHGA9
Column: NIHMS629713-supplement-Supllementary_information_2.xlsx-S_Table_6-Copy_Number-Unnamed_261
Caption: matched normal material from 230 previously untreated lung adenocarcinoma patients who provided informed consent (**Supplementary Table 1**)

Genes (26): LINGO3, NUDT13, NBPF6, TMEM174, ZKSCAN7, CDC23, SKI, CNOT8, PCDHGA2, KDM2B, SLC41A2, SLC15A5, TMEM52B, TNNC1, FOXD4L4, UGT1A6, DEPDC1B, FLG2, KLHDC7A, INTS2, CLBA1, NHEJ1, SLC66A1, C8orf58, PCDHGA7, NUP85
Column: NIHMS629713-supplement-Supllementary_information_2.xlsx-S_Table_6-Copy_Number-Unnamed_262
Caption: matched normal material from 230 previously untreated lung adenocarcinoma patients who provided informed consent (**Supplementary Table 1**)

Genes (23): H4C16, DEFB135, FAM124B, CASKIN2, PCDHGA6, UGT1A5, MYO15B, ARRDC5, LRRIQ1, CASZ1, ATRNL1, PPIAL4A, PLD4, TOP2B, PCDHGA1, BDP1, VWA5B1, ADAM19, POC5, CFAP141, SLC1A7, LMOD3, UNC119B
Column: NIHMS629713-supplement-Supllementary_information_2.xlsx-S_Table_6-Copy_Number-Unnamed_263
Caption: matched normal material from 230 previously untreated lung adenocarcinoma patients who provided informed consent (**Supplementary Table 1**)

Genes (23): ERP27, RPTOR, NR2C2, UGT1A9, ADSS1, VHLL, METTL25, SEMA3G, STARD4, HERC4, PCDHGA5, ERBIN, ACSF2, DEFB136, UBXN10, TM4SF20, ADPRS, HAND1, FGF18, SLC2A1, USP30, PTAR1, SLC25A47
Column: NIHMS629713-supplement-Supllementary_information_2.xlsx-S_Table_6-Copy_Number-Unnamed_264
Caption: matched normal material from 230 previously untreated lung adenocarcinoma patients who provided informed consent (**Supplementary Table 1**)

Genes (26): PCDHB15, DEFB134, MAB21L4, MED7, PTPN20, ARHGEF19, TRH, BAHCC1, PCDHGC5, KIF15, FGD4, WDR36, HDAC3, FAAP100, ERCC6L2, GPHB5, MBD3L4, TRNAU1AP, NBPF9, SLC2A5, UGT1A4, PCDHGA4, GPHRA, ORAI1, TCHP, POTEB
Column: NIHMS629713-supplement-Supllementary_information_2.xlsx-S_Table_6-Copy_Number-Unnamed_265
Caption: matched normal material from 230 previously untreated lung adenocarcinoma patients who provided informed consent (**Supplementary Table 1**)

Genes (26): FXYD6-FXYD2, MBD3L3, PPIAL4C, PCDHGA3, LIMD2, UGT1A1, H2BC18, ADAMTS9, RNFT2, NOXRED1, SLC6A9, EDRF1, USP36, PCDHB14, CEP170B, GLDN, CIROZ, TRPC1, PGAP1, ACOT12, SQSTM1, PCDHGC4, HOMER1, AEBP2, AIRIM, COQ5
Column: NIHMS629713-supplement-Supllementary_information_2.xlsx-S_Table_6-Copy_Number-Unnamed_266
Caption: matched normal material from 230 previously untreated lung adenocarcinoma patients who provided informed consent (**Supplementary Table 1**)

Genes (27): PRICKLE1, KCNH6, SLC9A1, FAM222A, HVCN1, TUBA4B, MBOAT4, H3C13, TEDC1, PCDHGA2, SOWAHA, UBA7, PCDHB13, PCBP4, P4HA2, FMN1, JDP2, MYOT, RNF213, SPATA31A6, UGT1A3, PCDHGB7, KPRP, LRIT1, PLIN4, INTS11, KLRF2
Column: NIHMS629713-supplement-Supllementary_information_2.xlsx-S_Table_6-Copy_Number-Unnamed_267
Caption: matched normal material from 230 previously untreated lung adenocarcinoma patients who provided informed consent (**Supplementary Table 1**)

Genes (24): FAM117A, PDIK1L, RUMY2, FEV, DEFB109B, PCDHB12, LCE6A, UBE2E1, SLC2A14, ISCA2, TEKTIP1, SHROOM1, SRRM4, PCDHGA1, PCDHGB6, SLC16A1, HSPB3, ADAMTS2, TCTN3, ARMC9, ABHD6, C1orf159, TNRC6C, RITA1
Column: NIHMS629713-supplement-Supllementary_information_2.xlsx-S_Table_6-Copy_Number-Unnamed_268
Caption: matched normal material from 230 previously untreated lung adenocarcinoma patients who provided informed consent (**Supplementary Table 1**)

Paper: PMC4231481 (part 6 of 10)
